Paper: PMC6945929
Source: Rummagene, which extracts columns of genes from supplementary tables. Genes are given as human symbols even where the study used another organism, and not in the table's order.

Column: bmh-0003-0001.nxml--Gene_name
Caption: We compared the 133 and 9**2**  Supposed functions of the top 20 abundant core proteins of dacryolithS100A9S100A8LYZDEFA1CTSGAZU1ELANEPIPRNASE3MPOLTFPRTN3LCN2
Genes (13): AZU1 CTSG DEFA1 ELANE LCN2 LTF LYZ MPO PIP PRTN3 RNASE3 S100A8 S100A9
